Gene lists read by software from the paper's tables and supplementary files (Rummagene). Names were converted to human gene symbols, whatever the organism studied; row order is not kept.

Genes (8): BUB1B, ERCC6L, GADD45A, GAPDH, HBEGF, KIF18A, NR2F2, SOCS1
Column: DataSheet_1.docx-0-Gene_symbol
Caption: ERCC6L, and NR2F2. The housekeeping gene GAPDH was employed as an endogenous control ( **Supplementary Table 1**)  Click here for additional data file

Genes (99): ACTA1, ADNP, ARHGAP35, ARHGEF7, ARID1B, ARID2, ARID4B, ATF3, ATF7IP, BAZ2B, BTRC, CDYL, CHD7, CREBBP, CTBP2, CTCF, CUL1, CUL2, DAAM1, DYRK1A, EHMT1, EPS15, ETV6, EVI5, FBXW11, FYN, FZD2, GADD45A, GATAD2B, GIGYF2, GLI3, GNA12, GOLPH3, GSK3B, HBEGF, HDAC4, HEXIM1, HIVEP1, IGF1R, INO80, ITCH, JARID2, KAT6B, KDM6A, LGALS4, LRP6, MAML2, MAP3K5, MBP, MED13L, MLLT10, MLLT3, MYO9B, NCK1, NCOA1, NCOA2, NCOA3, NCOA6, NFIC, NFKB1, NR2F2, NR3C1, NSD1, PHF2, PHF20, PHLPP1, PIK3CB, PPP2R5E, PRKCE, PTCH1, RASA2, RBPJ, RCOR1, RHOF, ROCK2, RXRA, SETD2, SETD5, SIN3A, SLC2A1, SMAD3, SMARCAD1, SOCS1, TAF4, TBL1X, TBL1XR1, TCF12, TCF20, TCF7L2, TET1, TET3, TGFBR2, TGFBR3, TIAM1, TRIM24, VAV2, YEATS2, ZMYND8, ZNF148
Column: DataSheet_1.docx-2-Ensembl_id; DataSheet_1.docx-2-HUGO_symbol
Caption: ERCC6L, and NR2F2. The housekeeping gene GAPDH was employed as an endogenous control ( **Supplementary Table 1**)  Click here for additional data file

Paper: PMC10616253
